Paper: PMC3729587
Gene lists read by software from the paper's tables and supplementary files (Rummagene). Names were converted to human gene symbols, whatever the organism studied; row order is not kept.

Column: v1.xml-Table_2-Candidate_Region_Gene_Symbol
Genes (14): SLC25A10, MDH2, SLC25A11, GOT1, CAT, GOT2, SLC25A13, ACSS1, SDHAF3, CYP2E1, ALDH1A1, SLC25A12, MDH1, ACSS2

Column: v1.xml-Table_3-Candidate_Regionb
Genes (5): SLC25A11, CAT, GOT2, ALDH1A1, CYP2E1

Column: v1.xml-Table_3-Genec
Genes (5): ALDH1A1, CAT, CYP2E1, ENO3, ELF5

Column: v1.xml-Table_4-Candidate_Regionb
Genes (8): ALDH1A1, CYP2E1, GOT1, CAT, SLC25A11, MDH2, GOT2, ACSS1

Column: v1.xml-Table_4-Genec
Genes (11): RNF167, CNNM1, CAT, CYP2E1, ALDH1A1, ENO3, ACSS1, APMAP, GOT2, MDH2, GP1BA
